Gene lists read by software from the paper's tables and supplementary files (Rummagene). Names were converted to human gene symbols, whatever the organism studied; row order is not kept.

Genes (11): CD47, FN1, GAPDH, HMGB1, LYVE1, MMP2, SMARCA4, SNAI2, TWIST1, VEGFC, ZEB1
Column: 41388_2022_2202_MOESM2_ESM.docx-1-Antibody
Caption: analyzed using 2 − ΔΔCT method. The primers used were listed in Supplementary Table **S1**  Supplementary Tables

Paper: PMC8956512
